Paper: PMC11012549
Source: Rummagene, which extracts columns of genes from supplementary tables. Genes are given as human symbols even where the study used another organism, and not in the table's order.

Column: materials-17-01493.nxml-Table_3-Samples
Genes (6): C2 C3 C4A C5 C6 C7
